Paper: PMC10143378
Gene lists read by software from the paper's tables and supplementary files (Rummagene). Names were converted to human gene symbols, whatever the organism studied; row order is not kept.

Column: idi-3-097.nxml--Gene-SYMBOL
Caption: showed that luteolin was well bound to 20 of 22 DEGs enriched in the COVID-**1**  The results of molecular dockingCFBEIF2AK2OAS1MAPK11OAS3STAT1MAPK3IRF9DDX58CXCL10ISG15MX1STAT2C3C1RC1QATNFRSF1AC1SC1QBIL6STIFIH1OAS2
Genes (22): MAPK11 TNFRSF1A C3 ISG15 OAS1 STAT1 C1S MX1 CFB MAPK3 OAS3 STAT2 EIF2AK2 C1R C1QA RIGI IRF9 CXCL10 OAS2 IL6ST C1QB IFIH1
